Gene lists read by software from the paper's tables and supplementary files (Rummagene). Names were converted to human gene symbols, whatever the organism studied; row order is not kept.

Genes (16): ACTN4 ATP6V1B1 CC2D2A CEP164 CRB2 GANAB HNF1B LRP5 MAPKBP1 PKD1 PKD2 PKHD1 PMM2 TSC2 UMOD VHL
Column: genes-14-01236.pdf-1-Unnamed_1

Genes (17): ANKS6 BBS4 CC2D2A CD2AP CEP290 COL4A4 FOXI1 INVS MAPKBP1 MYO1E NEK8 NPHS1 NPHS2 PKHD1 PLCE1 TTC21B ZNF423
Column: genes-14-01236.pdf-3-Unnamed_0

Genes (11): ANKS6 BBS4 CC2D2A CD2AP COL4A4 FOXI1 INVS NPHS1 NPHS2 PKHD1 PMM2
Column: genes-14-01236.pdf-7-CRB2

Paper: PMC10298188
